Source: Rummagene, which extracts columns of genes from supplementary tables. Genes are given as human symbols even where the study used another organism, and not in the table's order.

Genes (9): AGRN ARTN CTH DDIT4 EXT1 GFPT1 GUSB HK2 LCT
Column: 41746_2025_2185_MOESM1_ESM.pdf-1-Table_S2_Model_genes_and_coefficients

Paper: PMC12780028
